Paper: PMC11749665 (part 5 of 8)
Source: Rummagene, which extracts columns of genes from supplementary tables. Genes are given as human symbols even where the study used another organism, and not in the table's order.

Column: lnac037_suppl_Supplementary_Table_S3.xlsx-scMarker-Fibroblast_IGFBP7_high
Genes (1951): A2M, ABCA1, ABCA10, ABCA5, ABCA6, ABCA8, ABCA9, ABCC1, ABCC9, ABHD14B, ABI1, ABI3BP, ABL2, ABLIM1, ACACB, ACADL, ACAP2, ACBD3, ACCS, ACKR1, ACKR3, ACSL1, ACSL4, ACSL5, ACTR2, ACVR1B, ACVRL1, ADA, ADAM17, ADAM33, ADAM9, ADAMTS1, ADAMTS4, ADAMTS5, ADAMTSL1, ADAMTSL3, ADAMTSL4, ADCY3, ADCY7, ADCYAP1, ADCYAP1R1, ADD1, ADD3, ADGRA2, ADGRD1, ADGRL4, ADH1B, ADIPOR1, ADIRF, ADM, AEBP1, AEBP2, AFF1, AFF4, AGFG1, AGO2, AGT, AGTR1, AHCTF1, AHCYL1, AHNAK, AHR, AK3, AKAP11, AKAP12, AKAP13, AKAP17A, AKR1B10, AKR1C1, AKR1C2, AKT3, ALDH1A1, ALDH1L2, ALDH2, ALDH6A1, ALKAL2, AMFR, AMOTL2, AMPH, ANG, ANGPT1, ANGPTL1, ANGPTL5, ANGPTL7, ANK2, ANKDD1A, ANKH, ANKIB1, ANKRD10, ANKRD12, ANKRD17, ANKRD28, ANKRD33B, ANKRD40, ANO6, ANPEP, ANTXR1, ANTXR2, ANXA1, ANXA2, ANXA4, ANXA5, ANXA7, AOX1, APBB2, APLP2, APOC1, APOD, APOE, APOL1, APOL2, APOL3, APOL6, APP, AQP1, AQP9, AR, ARF6, ARFIP1, ARHGAP1, ARHGAP10, ARHGAP12, ARHGAP18, ARHGAP21, ARHGAP26, ARHGDIB, ARHGEF12, ARHGEF26, ARID1B, ARID4B, ARID5B, ARIH1, ARL2BP, ARL4A, ARL4C, ARL5A, ARL5B, ARL6IP5, ARL8B, ARMCX3, ARPC1B, ARPIN, ARRDC2, ASAH1, ASAP2, ASPH, ASXL1, ATF1, ATF2, ATF3, ATF7IP, ATL3, ATM, ATOSA, ATP10D, ATP13A3, ATP1A1, ATP2A2, ATP2B4, ATP2C1, ATP6AP2, ATP6V0E1, ATP6V1B2, ATP8B2, AXL, AZI2, AZIN1, B2M, B4GALT1, BACE1, BACE2, BACH1, BAG3, BASP1, BAZ1A, BBIP1, BCAT1, BCL2A1, BCL6, BCLAF1, BDH2, BEST1, BGN, BHLHE40, BICC1, BICD2, BIRC3, BMI1, BMP2, BMP4, BMPER, BMPR1A, BMPR2, BNC2, BNIP3L, BOC, BOD1, BPNT2, BPTF, BRAF, BRD2, BRI3, BROX, BTBD7, BTG2, BTN3A1, BTN3A2, BTN3A3, C11orf96, C12orf57, C16orf89, C17orf58, C19orf12, C1QA, C1QB, C1QC, C1QTNF1, C1QTNF3, C1R, C1RL, C1S, C1orf21, C1orf54, C2CD4B, C3, C5AR1, C6, C6orf62, C7, CA5B, CAB39, CAB39L, CACHD1, CACNA2D1, CADM3, CALCOCO2, CALCRL, CALD1, CALR, CAMK2D, CAMLG, CAMSAP2, CANX, CAP1, CAPN2, CAPNS1, CAPRIN1, CARD6, CARMIL1, CASP4, CAST, CAT, CAVIN1, CBFB, CBLB, CBX4, CCDC47, CCDC50, CCDC69, CCDC71L, CCDC80, CCL19, CCL2, CCL20, CCL26, CCL3, CCL3L3, CCL4, CCL4L2, CCN1, CCN2, CCN5, CCNDBP1, CCNG1, CCNG2, CCNI, CCNL1, CCNT1, CCNY, CCPG1, CCSER2, CCZ1, CD109, CD163, CD164, CD302, CD34, CD36, CD40, CD44, CD46, CD47, CD58, CD59, CD74, CD81, CD83, CD9, CD93, CD99, CDC14B, CDC27, CDC42BPA, CDC42SE2, CDC50A, CDC50B, CDC73, CDIPT, CDK14, CDKN1A, CDKN1B, CDKN2AIP, CDO1, CDON, CDR2, CDV3, CEBPB, CEBPD, CELF2, CEP126, CEP170, CEP350, CERS2, CERT1, CFD, CFH, CFLAR, CGAS, CGGBP1, CGNL1, CH25H, CHD1, CHD3, CHEK2, CHMP2B, CHMP3, CHMP4B, CHORDC1, CHP1, CHPF, CHPT1, CHRD, CHRDL1, CHST7, CHURC1, CILP, CITED2, CLDN11, CLEC3B, CLIC2, CLIC4, CLINT1, CLIP1, CLIP4, CLK1, CLK4, CLMP, CLN5, CLPTM1L, CLSTN1, CLSTN2, CLU, CMPK1, CNKSR3, CNOT1, CNOT4, CNOT6L, CNOT8, CNTN4, COL14A1, COL15A1, COL16A1, COL18A1, COL4A1, COL6A1, COL6A2, COL6A3, COL8A1, COLEC12, COLGALT2, COMP, COPS2, COPZ2, COX11, COX7A1, COXFA4L3, CPB1, CPD, CPE, CPEB4, CPED1, CPNE3, CPNE8, CPQ, CPSF7, CPVL, CPXM2, CREB1, CREB3L2, CREBBP, CREBL2, CREBRF, CREBZF, CREG1, CRISPLD1, CRISPLD2, CRK, CRLF1, CRTAP, CRTC2, CRYAB, CRYBG3, CSDE1, CSF1, CSGALNACT2, CSRNP1, CST3, CSTA, CSTB, CTBS, CTDSP2, CTDSPL, CTNNA1, CTNNB1, CTSB, CTSD, CTSF, CTSH, CTSK, CTSL, CTSO, CTSS, CTSZ, CTTN, CTTNBP2, CUL3, CUL4B, CUTC, CWF19L2, CXCL12, CXCL14, CXCL16, CXCL2, CXCL3, CXCL5, CXCL8, CXCR4, CYB5A, CYB5R3, CYBRD1, CYGB, CYLD, CYP1B1, CYP27A1, CYP2U1, CYP4B1, CYP4V2, CYP4X1, CYTH3, CYTIP, DAB2, DAP, DAZAP2, DCAF5, DCAF6, DCLK1, DCN, DCP1A, DCTN4, DCUN1D3, DDIT4, DDR2, DDX17, DDX3X, DDX3Y, DDX6, DEDD2, DENND5A, DENND6A, DEPP1, DERL1, DHRS3, DHRS7, DHX36, DIXDC1, DLC1, DMXL2, DNAJA2, DNAJA4, DNAJB1, DNAJB14, DNAJB6, DNAJC10, DNAJC3, DNM1, DOCK9, DPP7, DPT, DPY19L3, DPY19L4, DPYD, DPYSL2, DPYSL3, DRAM1, DRAM2, DSE, DST, DSTN, DUSP1, DUSP22, DYNC1LI2, DYRK2, EAF1, EBF1, EBF2, ECHDC2, ECM1, ECM2, ECPAS, EDEM1, EDEM3, EEA1, EEF2, EEF2K, EEIG2, EFCAB14, EFEMP1, EGFR, EGR1, EGR3, EHBP1, EID1, EIF2AK2, EIF2AK3, EIF4A3, EIF4B, EIF4EBP2, EIF4G2, EIF5, ELF1, ELF2, ELK3, ELK4, ELL, ELL2, ELMO1, ELN, EMILIN2, EML1, EMP1, EMP2, ENAH, ENG, ENOX2, ENPP6, EPAS1, EPB41L2, EPB41L3, EPC2, EPDR1, EPHA3, EPHX1, EPS15, EPS8, ERAP1, ERAP2, ERBIN, EREG, ERGIC1, ERLEC1, ERLIN2, ESYT2, ETFRF1, ETS1, ETS2, ETV6, EVA1C, EVI2B, EVI5, EXOC1, EXOC4, EXOC5, EYA2, EZH1, F10, F13A1, F2R, F3, FABP4, FAM107A, FAM114A1, FAM117B, FAM120A, FAM120AOS, FAM13A, FAM149B1, FAM171B, FAM180A, FAM180B, FAM20B, FAM3C, FAM8A1, FAP, FAXDC2, FBLN1, FBLN2, FBLN5, FBN1, FBXL3, FBXL7, FBXO11, FBXO42, FCER1G, FCGR2A, FCGR2B, FCGR3A, FCGRT, FCHO2, FEM1B, FEM1C, FERMT2, FEZ1, FGD4, FGF7, FGFR1, FGL2, FGR, FHL1, FIBIN, FILIP1, FKBP5, FKBP9, FLCN, FLOT1, FLRT2, FMNL2, FMO2, FMOD, FN1, FNBP1, FNDC3A, FNDC3B, FNIP1, FNIP2, FOS, FOSL2, FOXC1, FOXD1, FOXN3, FOXO1, FOXO3, FOXP1, FOXP2, FST, FSTL1, FTH1, FTL, FUBP3, FYN, FYRD1, FZD4, FZD7, G0S2, G3BP2, GAB1, GABARAPL1, GABARAPL2, GABBR1, GABPA, GABPB2, GADD45A, GADD45B, GADD45G, GALC, GALNT11, GALNT12, GALNT15, GAS1, GAS6, GAS7, GASK1B, GATA6, GATAD1, GATAD2B, GBP2, GBP3, GBP4, GCC2, GDF10, GDI2, GEM, GFPT2, GFRA1, GGT5, GHR, GINM1, GLA, GLG1, GLIPR1, GLRX, GLT8D2, GLUD1, GLUL, GM2A, GNA12, GNA13, GNAI2, GNAQ, GNAS, GNB1, GNB4, GNE, GNG11, GNG12, GNPTAB, GNS, GOLGA3, GOLGA8A, GOLGB1, GOLIM4, GOLM2, GOLPH3, GPBP1, GPC6, GPCPD1, GPD1L, GPNMB, GPR107, GPR137B, GPR183, GPRC5A, GPX1, GPX3, GRAMD2B, GRB10, GREM2, GRINA, GRK5, GSN, GSTM3, GSTM5, GTF2A1, GUSB, GXYLT2, H2AJ, HAPSTR1, HAS2, HBP1, HDGF, HEBP2, HECA, HEG1, HELZ, HES1, HEXA, HEXB, HGF, HIF1A, HIPK1, HIPK3, HIVEP2, HLA-A, HLA-B, HLA-C, HLA-DMA, HLA-DPA1, HLA-DPB1, HLA-DQA1, HLA-DQB1, HLA-DRA, HLA-DRB1, HLA-E, HLF, HMOX1, HNMT, HNRNPF, HNRNPH1, HNRNPL, HNRNPM, HNRNPU, HNRNPUL1, HOOK3, HP1BP3, HS6ST1, HSD11B1, HSD17B11, HSD17B12, HSD17B4, HSP90AA1, HSP90B1, HSPA1A, HSPA1B, HSPA6, HSPA8, HSPB1, HSPB6, HSPG2, HSPH1, HTRA1, HTRA3, HYCC1, ICAM1, ID2, IDS, IER3, IER5, IER5L, IFI16, IFI35, IFI44L, IFITM1, IFITM2, IFITM3, IFNGR1, IFNGR2, IFRD1, IGF1, IGFBP3, IGFBP4, IGFBP5, IGFBP6, IGFBP7, IGIP, IGSF10, IKZF4, IL13RA1, IL16, IL17D, IL1A, IL1B, IL1R1, IL1RN, IL32, IL33, IL4R, IL6, IL6ST, IL7R, ILRUN, IMPA1, ING2, INMT, INPP1, INSIG1, INSR, INTS3, INTS6, IPMK, IQGAP1, IRAK2, IRAK3, IRF1, IRF2BP2, IRF8, IRS2, ISLR, ISM1, ITGA11, ITGA5, ITGAV, ITGB5, ITGBL1, ITM2A, ITM2B, ITPRID2, ITPRIPL2, ITSN1, ITSN2, IVNS1ABP, JADE1, JAG1, JAK1, JAM3, JCAD, JCHAIN, JDP2, JMJD1C, JMY, JUN, JUNB, JUND, KANK1, KANK2, KANSL1, KANSL1L, KAT2B, KCMF1, KCND3, KCNE4, KCTD12, KCTD3, KCTD9, KDM2A, KDM3A, KDM5D, KDM6B, KDSR, KHDRBS1, KHDRBS3, KIAA0930, KIDINS220, KIF3B, KITLG, KLF10, KLF11, KLF13, KLF15, KLF2, KLF4, KLF7, KLF9, KLHL15, KLHL24, KMT2E, KPNA4, KRT10, KRT222, LACTB, LAMA2, LAMB1, LAMB2, LAMC1, LAMP1, LAMP2, LAP3, LAPTM5, LARP1, LARP4, LARP6, LASP1, LATS1, LATS2, LCP1, LCP2, LDAF1, LENG8, LEPR, LEPROT, LGALS3, LGI1, LGMN, LGR5, LHFPL6, LIFR, LIMA1, LIPA, LMBRD1, LMO3, LNPEP, LONRF1, LONRF3, LOX, LOXL1, LPAR1, LPIN1, LPP, LPXN, LRMDA, LRP1, LRP10, LRP11, LRP6, LRRK2, LRRN4CL, LSMEM1, LSP1, LTBP1, LTBP2, LTBP3, LTBP4, LUM, LY96, LYZ, MAFB, MAFG, MAFK, MAGT1, MAMDC2, MAML2, MAN1A1, MAN1C1, MAN2A1, MAN2B2, MANBA, MANEA, MAOA, MAP1B, MAP2K1, MAP3K5, MAP3K6, MAP3K8, MAP4, MAP4K4, MAPK1, MARCHF3, MARF1, MATR3, MAVS, MBD2, MBNL1, MBNL2, MBP, MCC, MCFD2, MCL1, MCMBP, MCTP1, MCUB, MDFIC, MDM2, MDM4, MED13, MED13L, MED26, MEDAG, MEF2A, MFAP4, MFAP5, MFGE8, MFHAS1, MFSD6, MGAT1, MGP, MGST1, MICA, MID1, MID1IP1, MIDEAS, MIER1, MIMS2, MINDY2, MITF, MKLN1, MKNK1, MLLT10, MLLT6, MMP1, MMP19, MMP2, MMP24OS, MN1, MOB1A, MORC3, MPRIP, MPZL1, MRC2, MRFAP1, MRTFA, MS4A4A, MS4A6A, MS4A7, MSL1, MSN, MSR1, MSRB3, MSX1, MT-CO2, MT-ND2, MT-ND5, MT1A, MT1E, MT1G, MT1M, MT1X, MT2A, MTARC2, MTCH1, MTDH, MTHFD2, MTPN, MTSS1, MTURN, MTUS1, MXI1, MXRA7, MXRA8, MYC, MYCBP2, MYH9, MYLIP, MYOC, MYOF, N4BP2L1, NAA50, NAAA, NAALADL2, NABP1, NAMPT, NAV1, NBL1, NBR1, NCKAP1, NCOA1, NCOA2, NCOA3, NCOA4, NCOA7, NCSTN, NDFIP1, NDRG1, NEGR1, NEK7, NENF, NET1, NEXN, NF1, NFAT5, NFE2L1, NFE2L2, NFIA, NFIB, NFIC, NFIL3, NFIX, NFKB1, NFKBIA, NFKBIZ, NFYB, NGFR, NIBAN1, NID1, NINJ2, NIPAL2, NMD3, NNMT, NOP53, NOVA1, NOX4, NPC2, NPEPPS, NPR1, NPTN, NPY1R, NR1D1, NR1D2, NR1H3, NR3C1, NR4A1, NRBP2, NRP1, NSD3, NT5E, NTN4, NTRK2, NUAK1, NUCB1, NUCKS1, NUDT16, NUDT21, NUDT4, NUFIP2, NUMA1, NUMB, NUP153, NUP98, NUPR1, OAF, OGA, OGFRL1, OGN, OGT, OLFM1, OLFML1, OLFML2B, OLFML3, OMD, OPTN, OS9, OSBPL1A, OSBPL8, OSBPL9, OSER1, OSMR, OTUD1, OXR1, PABPC1, PABPC4, PAFAH1B2, PALLD, PAM, PAN3, PAPLN, PAPSS2, PARD3B, PBX1, PBX3, PBXIP1, PCBP1, PCBP2, PCDH17, PCGF5, PCMTD1, PCMTD2, PCNP, PCOLCE2, PCSK5, PCSK6, PDCD4, PDCD6IP, PDE4A, PDGFD, PDGFRA, PDGFRB, PDGFRL, PDIA3, PDK4, PDLIM1, PDLIM3, PDLIM5, PDS5A, PDZD8, PDZRN3, PEA15, PECAM1, PELI1, PER1, PER2, PFKFB3, PGRMC2, PHC2, PHC3, PHF13, PHF20L1, PHF23, PHF3, PHIP, PHLDB1, PHYKPL, PI16, PIAS1, PICALM, PID1, PIGK, PIGP, PIGT, PIK3C2A, PIK3CA, PIK3IP1, PIK3R1, PIM1, PIP4K2A, PIP4P2, PIR, PJA2, PKD2, PLA2G12A, PLA2G2A, PLAAT3, PLAAT4, PLAC9, PLAT, PLBD1, PLBD2, PLEK, PLEKHA1, PLEKHA2, PLEKHA3, PLEKHB2, PLIN2, PLP1, PLP2, PLPP1, PLPP3, PLS3, PLSCR1, PLSCR4, PLTP, PLVAP, PLXDC1, PLXDC2, PLXNC1, PMP22, PNMA2, PNRC1, PODN, POFUT4, POGLUT3, POGZ, POLR2M, PPFIBP1, PPM1A, PPM1B, PPM1D, PPP1CB, PPP1CC, PPP1R15B, PPP1R18, PPP1R2, PPP2CB, PPP2R2A, PPP2R5C, PPP2R5E, PPP3CA, PPP3CB, PPP3R1, PPP4R3A, PPTC7, PRCP, PRDM6, PRDX6, PRELP, PREX2, PRG4, PRICKLE2, PRKAA1, PRKAR1A, PRKAR2A, PRKD3, PRNP, PROCR, PROS1, PRPS2, PRRG1, PRRX1, PRSS23, PSAP, PSIP1, PTBP3, PTEN, PTGDS, PTGER4, PTGES3, PTGFR, PTGFRN, PTGIS, PTGS2, PTK2B, PTP4A2, PTPN12, PTPN13, PTPN18, PTPN21, PTPN9, PTPRA, PTPRC, PTPRG, PTPRM, PTTG1IP, PTX3, PUM1, PUM2, PURA, PXDC1, PXN, PYGL, QKI, R3HDM2, RAB10, RAB11FIP5, RAB12, RAB14, RAB21, RAB22A, RAB23, RAB30, RAB33B, RAB3GAP2, RAB5A, RAB5B, RAB6A, RAB7A, RAB8B, RABGAP1L, RAC1, RAD21, RAD23B, RAI2, RAMP2, RANBP2, RANBP9, RAP1A, RAP2B, RARRES1, RASA1, RASD1, RASSF2, RASSF4, RB1CC1, RBL2, RBM39, RBM5, RBM7, RBMS1, RBMS3, RBPMS, RC3H1, RC3H2, RCL1, RDH10, RECK, RECQL, REEP3, REL, RERE, REV3L, REXO2, RFTN1, RFTN2, RGL1, RGS1, RGS16, RHOA, RHOB, RHOBTB3, RHOQ, RHOU, RIN2, RIOK3, RLF, RLIM, RNASE1, RND3, RNF103, RNF11, RNF115, RNF13, RNF130, RNF139, RNF144A, RNF146, RNF149, RNF187, RNF19A, RNF19B, RNF217, RNF38, ROBO3, ROCK1, ROCK2, RORA, RPRD2, RPS27L, RPS4Y1, RPS6KA3, RRAGC, RRAS, RSRC2, RSRP1, RTN3, RTN4, RUFY3, RUNX1, S100A11, S100A13, S100A4, S100A6, S1PR1, SAMD4A, SAMD4B, SAMD8, SAMHD1, SAMSN1, SAP30, SAR1A, SARAF, SASH1, SAT1, SAV1, SBF2, SCAF11, SCARA3, SCARA5, SCARB2, SCP2, SCPEP1, SCRG1, SDCBP, SDCCAG8, SEC14L1, SEC22B, SEC22C, SEC23A, SEC24A, SEC24D, SEC31A, SEC62, SEC63, SECISBP2L, SELE, SELENBP1, SELENOF, SELENOM, SELENOP, SEMA3C, SEMA3D, SENP6, SEPTIN10, SEPTIN11, SEPTIN8, SERINC1, SERINC3, SERPINA3, SERPINA5, SERPINB1, SERPINB2, SERPINB9, SERPINE1, SERPINF1, SERPINF2, SERPING1, SERTAD2, SESN1, SESN3, SESTD1, SETBP1, SETD7, SF1, SF3A1, SF3B1, SFRP1, SFRP2, SFRP4, SFT2D2, SGCD, SGCE, SGK1, SGPP1, SGSM2, SGTB, SH2B3, SH3BGRL, SH3BGRL3, SH3BP5, SH3D19, SH3KBP1, SH3PXD2B, SH3RF1, SHC1, SHFL, SHISA3, SIAH1, SIDT2, SIN3A, SIRPA, SIRT1, SKAP2, SKIC3, SKIL, SLAIN2, SLAMF1, SLC11A2, SLC12A6, SLC15A4, SLC16A4, SLC19A2, SLC1A3, SLC20A1, SLC25A12, SLC25A33, SLC25A36, SLC29A1, SLC2A10, SLC2A3, SLC30A1, SLC30A7, SLC35E1, SLC38A10, SLC38A2, SLC39A14, SLC39A6, SLC41A2, SLC43A1, SLC43A3, SLC44A1, SLC66A3, SLC71A2, SLC7A6, SLC9A9, SLC9B2, SLC9D1, SLCO3A1, SLFN11, SLIT2, SLIT3, SLITRK4, SLK, SLPI, SLU7, SMAD2, SMAD3, SMAD4, SMAD7, SMAD9, SMAP2, SMARCA2, SMARCD2, SMARCE1, SMCHD1, SMG1, SMIM14, SMIM3, SMURF2, SNAI2, SNED1, SNTB2, SNX1, SNX18, SNX27, SNX3, SNX9, SOAT1, SOCS2, SOCS3, SOD1, SOD2, SOD3, SORBS1, SORBS3, SOX13, SOX7, SOX9, SP1, SP100, SP3, SPAG9, SPARCL1, SPART, SPATA6, SPEN, SPOCK1, SPON1, SPP1, SPPL2A, SPRED1, SPRED2, SPRY1, SPRY2, SPRY4, SPSB1, SPTBN1, SPTY2D1, SQOR, SQSTM1, SREBF1, SRGN, SRPRA, SRPX, SRPX2, SRSF11, SRSF3, SRSF6, SSBP2, SSBP3, SSC5D, SSH2, SSPN, ST3GAL1, STAG2, STAM2, STARD5, STAT1, STAT2, STAT3, STAT5B, STAT6, STAU1, STC1, STEAP2, STEAP4, STIM1, STING1, STK17B, STK24, STK38, STK4, STOM, STRN3, STS, STT3B, STX12, STX16, STX7, STXBP1, SUCLG2, SULF1, SULF2, SUN1, SUN2, SVEP1, SVIL, SWAP70, SYBU, SYNE1, SYNE3, SYNPO, SYNPO2, SYTL4, TAB2, TACC1, TAF10, TAF1D, TAF4B, TAGLN, TANK, TAOK1, TAPBP, TBC1D15, TBC1D5, TBL1XR1, TC2N, TCF12, TCF4, TCF7L2, TCIM, TCN2, TENT2, TENT4B, TENT5A, TERF2IP, TFDP1, TFE3, TFPI, TGFBR2, TGFBR3, TGOLN2, THBD, THBS1, THBS2, THRB, TIAL1, TIMP1, TIMP2, TIMP3, TIPARP, TJP1, TJP2, TK2, TLE3, TLE5, TLR4, TLR5, TM4SF1, TM9SF2, TM9SF3, TMBIM1, TMBIM6, TMED10, TMED7, TMEM106B, TMEM106C, TMEM109, TMEM123, TMEM135, TMEM140, TMEM176A, TMEM176B, TMEM204, TMEM214, TMEM230, TMEM233, TMEM245, TMEM248, TMEM33, TMEM43, TMEM50A, TMEM50B, TMEM59, TMEM64, TMEM70, TMEM71, TMEM87A, TMF1, TMOD1, TMOD2, TMOD3, TMT1A, TMTC1, TMX3, TMX4, TNF, TNFAIP2, TNFAIP3, TNFRSF14, TNFSF10, TNFSF12, TNFSF13B, TNFSF14, TNNT3, TNPO1, TNRC6A, TNRC6B, TNS1, TNS2, TOMM70, TOR1AIP1, TOR1AIP2, TP53BP2, TPCN1, TPM3, TPP1, TPST1, TPT1, TRA2A, TRA2B, TRAK2, TRAM1, TRAPPC11, TRIM2, TRIM22, TRIM44, TRIM56, TRIM69, TRIM8, TRIO, TRIP10, TRIP12, TRPM7, TSC1, TSC22D2, TSC22D3, TSHZ2, TSPAN31, TSPAN7, TSPAN8, TSPYL1, TTC28, TULP3, TWSG1, TXNIP, TYROBP, UACA, UAP1, UBA1, UBALD2, UBAP1, UBC, UBE2B, UBE2D3, UBE2H, UBE2Q1, UBE2Q2, UBE2R2, UBE2Z, UBE4A, UBL3, UBQLN1, UBQLN2, UBR2, UBR5, UBTD2, UGCG, UGDH, UHMK1, UHRF2, UPP1, URI1, USF2, USO1, USP10, USP12, USP15, USP25, USP34, USP53, USPL1, UST, UTRN, VAMP2, VAMP3, VAMP5, VAT1, VCAN, VEGFA, VEGFB, VEGFD, VGLL3, VIM, VIT, VMP1, VPS13C, VPS13D, VTI1B, VWF, WAC, WASF2, WASF3, WASHC3, WASHC4, WASL, WBP1L, WDR26, WDR82, WEE1, WIPF1, WIPF2, WNK1, WNT5A, WSB2, WTAP, WWTR1, XAF1, XBP1, XG, XPNPEP2, XPO1, YAF2, YAP1, YBX1, YBX3, YIPF4, YPEL2, YPEL3, YTHDF3, YWHAB, YWHAH, YY1, ZBTB10, ZBTB11, ZBTB16, ZBTB2, ZBTB20, ZBTB21, ZBTB38, ZBTB4, ZBTB44, ZBTB7A, ZC3H11A, ZC3H12A, ZC3H12C, ZC3H7A, ZC3HAV1, ZCCHC24, ZDHHC7, ZDHHC9, ZEB1, ZEB2, ZFAND2A, ZFAND5, ZFHX3, ZFP36, ZFP36L1, ZFP36L2, ZFP91, ZFPM2, ZFR, ZFYVE21, ZHX2, ZMAT3, ZMPSTE24, ZMYND11, ZNF106, ZNF25, ZNF280D, ZNF423, ZNF436, ZNF664, ZNF83, ZRANB1, ZRANB2, ZSWIM6, ZYG11B

Column: lnac037_suppl_Supplementary_Table_S3.xlsx-scMarker-Smooth_muscle_cell_CRIP2_high
Genes (1850): A2M, A4GALT, AAMP, AARS1, ABCA8, ABCA9, ABHD14B, ABHD18, ABHD8, ABLIM3, ABR, ABTB1, ACADS, ACADVL, ACAT1, ACBD4, ACCS, ACKR1, ACKR3, ACO2, ACOT2, ACOT9, ACSS1, ACTA1, ACTA2, ACTG2, ACTN1, ACTN2, ACTN4, ACTR1B, ACVRL1, ADA, ADAM15, ADAP2, ADCY3, ADCY4, ADCY5, ADD1, ADGRA2, ADGRD1, ADGRF5, ADGRG1, ADGRL2, ADGRL4, ADH1C, ADH4, ADIRF, ADRA1D, ADRM1, AEBP1, AFAP1L2, AFDN, AGO2, AGTR1, AHNAK, AIF1L, AIP, AKAP1, AKR1C3, AKTIP, ALDH1A1, ALDH1A3, ALDH2, ALDOA, ALG1, ALS2CL, AMPH, AMT, ANAPC16, ANAPC7, ANG, ANGPT1, ANGPTL1, ANGPTL2, ANKRD10, ANKRD12, ANKRD29, ANO1, ANOS1, ANXA1, ANXA11, ANXA2, ANXA6, ANXA7, AOC3, AOPEP, AP1M1, AP2M1, APBB1, APCDD1L, APLNR, APOBEC3C, APOBEC3G, APOC1, APOE, APOL3, APP, ARAF, ARAP1, ARF1, ARF3, ARFGAP2, ARFRP1, ARHGAP1, ARHGAP10, ARHGDIA, ARHGDIB, ARHGEF1, ARHGEF10, ARHGEF10L, ARHGEF15, ARHGEF17, ARHGEF2, ARHGEF25, ARHGEF7, ARID5A, ARL2, ARL6IP5, ARPC1A, ARPC1B, ARPC2, ARPC4, ARPC5, ARRDC1, ARV1, ASAH1, ASB2, ASB8, ASMTL, ATF5, ATF6B, ATG101, ATOH8, ATP1A2, ATP1B2, ATP2A1, ATP2B4, ATP5F1A, ATP5F1B, ATP5F1C, ATP5F1D, ATP5ME, ATP5PF, ATP6AP1, ATP6AP2, ATP6V0A1, ATP6V0D1, ATP6V0E2, ATP6V1E1, AUP1, AURKAIP1, B3GALT4, B3GLCT, B4GALNT1, BABAM1, BAD, BAG1, BAX, BBX, BCAM, BCAP29, BCAP31, BCAS3, BCAS4, BCKDK, BCL2L1, BCL2L2, BCL7B, BCS1L, BECN1, BEX3, BGN, BIN2, BLVRA, BLVRB, BMP5, BMP6, BMPER, BNIP2, BOC, BORCS6, BORCS7, BORCS8, BRK1, BSG, BST2, BTN2A1, BTNL9, C11orf58, C12orf75, C19orf25, C19orf53, C1QBP, C1QTNF1, C1QTNF2, C1QTNF5, C1QTNF7, C1QTNF9, C1R, C1S, C1orf198, C1orf21, C1orf35, C1orf50, C22orf39, C2orf15, C6orf136, C7orf25, C9orf78, CA3, CA4, CABIN1, CABP1, CACNA1A, CADM2, CALCOCO1, CALCOCO2, CALD1, CALHM2, CALHM5, CALM1, CALM3, CAMK1, CAMK2G, CAMTA1, CAMTA2, CAP1, CAP2, CAPN1, CAPZA2, CAPZB, CARD19, CARHSP1, CASC3, CASQ2, CAT, CAV1, CAV2, CAV3, CAVIN1, CAVIN2, CAVIN3, CBFA2T3, CBLN1, CBR1, CBR3, CBX7, CBY1, CCDC107, CCDC124, CCDC186, CCDC3, CCDC69, CCDC85B, CCDC86, CCL4, CCL5, CCM2, CCN5, CCND1, CCNDBP1, CCNL2, CCPG1, CCT7, CD151, CD163L1, CD2, CD248, CD2BP2, CD300LG, CD34, CD36, CD37, CD3D, CD3E, CD40, CD46, CD52, CD58, CD68, CD69, CD79B, CD81, CD82, CD9, CD93, CD99, CDA, CDC37, CDC42BPA, CDC42BPB, CDC42EP1, CDC50A, CDH13, CDH5, CDH6, CDK5RAP3, CDKN2C, CDKN2D, CDS2, CENPT, CEP126, CEP68, CFAP20, CFAP36, CFAP97, CFD, CFL1, CFL2, CFLAR, CHCHD10, CHCHD2, CHLSN, CHMP1A, CHMP2A, CHMP3, CHMP6, CHRD, CHRDL2, CHRNA1, CHRNB1, CHURC1, CIAO1, CIAO2B, CIART, CIB1, CILP, CIPC, CIRBP, CISD3, CKB, CKM, CKMT2, CLDN5, CLEC14A, CLIC1, CLMN, CLPTM1, CLSTN1, CLSTN2, CLTB, CLU, CLYBL, CMKLR1, CNBP, CNGA1, CNN1, CNN3, CNOT9, CNPPD1, COASY, COL12A1, COL15A1, COL18A1, COL4A1, COL5A3, COL6A1, COL6A2, COL6A3, COL8A1, COMMD5, COMMD7, COMT, COPE, COPS6, COPS9, COQ10A, COQ8A, COQ8B, CORO1B, CORO6, COX11, COX14, COX16, COX17, COX20, COX4I1, COX4I2, COX5B, COX6A2, COX6C, COX7A1, COX7A2, COX8A, COXFA4, COXFA4L2, CPB1, CPM, CPNE2, CPQ, CPSF7, CPT1A, CRAT, CREB3, CRELD1, CRIM1, CRIP2, CRTC3, CRYAB, CRYZL1, CSDC2, CSDE1, CSPG4, CSRP1, CSRP2, CSRP3, CST7, CTDNEP1, CTDSP1, CTNNA1, CTNNBL1, CTSA, CTSB, CTSD, CTSF, CTSZ, CWF19L2, CX3CL1, CX3CR1, CXCL12, CXCL8, CXXC1, CXXC5, CYB5R1, CYB5R3, CYC1, CYP27A1, CYP4B1, CYP4X1, CYSTM1, CYTH2, CYTH3, CYTIP, D2HGDH, DAAM2, DAB2IP, DAG1, DAPK3, DAZAP2, DBI, DBN1, DBNL, DBP, DCAF1, DCPH1, DCTN1, DCTN2, DDAH2, DDRGK1, DDX5, DEDD2, DENND2B, DENND4C, DEPP1, DES, DGCR6, DGCR6L, DHPS, DHRS1, DHRS3, DHRS4L2, DHRS7, DHX16, DIP2C, DIPK1A, DIPK2B, DKK3, DMAP1, DMPK, DMTN, DNAJB11, DNAJB12, DNAJB5, DNASE2, DNM2, DNPEP, DNTTIP1, DOCK8, DOCK9, DOK2, DORIP1, DPP7, DPP9, DPT, DPYSL3, DRAP1, DRC12, DST, DTNBP1, DTX3, DUSP22, DUSP3, DUT, DYNC1I1, DYNC1LI2, DYNLT3, DYSF, EBF2, ECE1, ECH1, ECHDC2, ECM1, ECM2, ECRG4, ECSCR, ECSIT, EDNRA, EEF1AKMT1, EEF1D, EEF2, EEF2KMT, EFCAB14, EFHD1, EGFL7, EGFLAM, EGFR, EGLN2, EHD2, EHD3, EI24, EID1, EIF1AY, EIF2B1, EIF2B3, EIF2B4, EIF3G, EIF3L, EIF4A1, EIF4H, EIF5A, ELOVL1, EMC7, EMCN, EMD, EMP2, EMP3, EMSY, ENDOD1, ENG, ENO3, ENPP1, ENSA, ENTPD1, ENTPD3, EPAS1, EPDR1, EPHA3, EPHX1, EPN2, EPS8, EPS8L1, ERAP2, ERBIN, ERFE, ERO1A, ERO1B, ESAM, ESYT1, ESYT2, ETFB, EVC2, EWSR1, EXOC7, FAAP20, FABP3, FABP4, FADS3, FAHD1, FAHD2A, FAIM2, FAM117A, FAM162B, FAM168A, FAM180B, FAM219B, FAM228B, FAM32A, FAM3A, FAM47E-STBD1, FAM50A, FAS, FASTK, FBLN2, FBLN5, FBN1, FBXL12, FBXL13, FBXL15, FBXL5, FBXO3, FBXO32, FBXO7, FBXW5, FCER1A, FGFR4, FGL2, FHL1, FHL5, FILIP1, FILIP1L, FIS1, FITM1, FKBP1A, FKBP2, FKBP8, FLI1, FLNA, FLOT2, FLT1, FLT3LG, FLYWCH2, FMC1-LUC7L2, FMO2, FOXS1, FRA10AC1, FRK, FRMD3, FRMD4A, FRY, FRZB, FXYD1, FZD4, GABARAPL2, GABRD, GADD45GIP1, GALNT16, GAMT, GAREM1, GAS6, GAS7, GATB, GATD3, GBA2, GBP2, GBP4, GCN1, GDI1, GFOD1, GGNBP2, GGT5, GGTA1, GHITM, GIMAP1, GIMAP4, GIMAP5, GIMAP6, GIMAP7, GIMAP8, GJA4, GLIPR2, GLMP, GLOD4, GNAI2, GNB5, GNG11, GNLY, GNPTG, GORASP1, GOT2, GPAA1, GPAT4, GPD1L, GPI, GPIHBP1, GPNMB, GPR108, GPR183, GPR20, GPRC5C, GPRIN3, GPS1, GPX3, GPX4, GRHPR, GRINA, GRIP2, GRK2, GRK5, GRN, GSDMD, GSN, GSTK1, GSTM4, GSTP1, GSTT1, GTF3A, GTPBP6, GUCY1A1, GUCY1B1, GUK1, GYG1, GYPC, GZMA, GZMB, GZMH, H1-0, H1-10, H2BC12, HAAO, HABP4, HACD1, HACD2, HACD3, HACD4, HADH, HADHA, HAGH, HBA2, HBB, HCFC1R1, HCST, HDAC11, HDAC5, HDGFL2, HDGFL3, HDLBP, HERC2, HES4, HEXB, HEY1, HEY2, HEYL, HGS, HIGD1A, HIGD1B, HIKESHI, HINT2, HK1, HLA-A, HLA-B, HLA-C, HLA-DMA, HLA-DPA1, HLA-DPB1, HLA-DQA1, HLA-DQA2, HLA-DRA, HLA-DRB1, HLA-E, HLA-F, HMCES, HMCN2, HMG20B, HMGCL, HMGCLL1, HMOX2, HNMT, HOXB2, HOXC10, HOXC9, HPF1, HRC, HRCT1, HRH2, HSD11B1, HSD17B10, HSD3B7, HSDL2, HSF1, HSPA1L, HSPA6, HSPA8, HSPB2, HSPB6, HSPB7, HSPG2, HTRA2, HTRA3, HVCN1, HYAL1, HYI, IARS2, ICAM2, ICE2, ICMT, ICOSLG, ID3, IDH3B, IDH3G, IER2, IFFO1, IFI30, IFIT1, IFITM2, IFNG, IFRD2, IFT22, IGFBP5, IGFBP6, IGFBP7, IGSF8, IK, IL17B, IL17RC, IL2RG, IL32, IL3RA, ILK, INAFM1, INAFM2, INF2, INO80E, INPP4B, INPP5K, INSIG2, INTS12, IQGAP1, IQSEC1, IQSEC2, IRAG1, IRF3, ISCU, ISG15, ISLR, ISYNA1, ITFG1, ITFG2, ITGA1, ITGA11, ITGA3, ITGA6, ITGA7, ITGA8, ITGB1, ITGB5, ITIH5, ITM2B, ITPK1, ITSN2, IVD, JADE1, JADE2, JAML, JCHAIN, JOSD2, JPH2, JSRP1, JUN, JUP, KANK2, KANK3, KAT5, KAT6A, KCNA5, KCNAB1, KCNMB1, KCNS3, KCTD10, KIAA0040, KIAA0408, KIAA1671, KIF1C, KIFBP, KIZ, KLC1, KLC2, KLHDC8B, KLHL23, KLHL41, KLRB1, KMT5B, KTN1, KXD1, KYAT3, LAMA2, LAMA5, LAMB2, LAMC1, LAMP1, LAMTOR1, LAMTOR2, LAMTOR4, LAP3, LAPTM4A, LCAT, LCK, LCP1, LDAH, LDB3, LDOC1, LENG1, LENG8, LEPROT, LEPROTL1, LGALS3, LGALS3BP, LGALSL, LGI4, LGMN, LHFPL6, LIFR, LIMS2, LIN7B, LMAN2, LMBRD1, LMF2, LMNA, LMOD1, LNPK, LPL, LPP, LRMDA, LRP1, LRP10, LRPAP1, LRRC10B, LRRC32, LRRC8C, LRRN4CL, LSMEM2, LTB, LTBP1, LTBP2, LTBP3, LTBP4, LVRN, LY6K, LYNX1, LYSMD2, LZTS2, M6PR, MAF1, MAGED2, MAGEF1, MAMDC2, MAN2B2, MAN2C1, MAP1LC3A, MAP2, MAP3K20, MAP3K7CL, MAP7D3, MAPRE2, MASP1, MAT2B, MB, MBNL1, MCAM, MCF2L, MCOLN3, MCRIP2, MCRS1, MCUB, MDH1, MDH2, MEA1, MEAF6, MED4, MEF2A, MEF2C, MEF2D, MEOX2, METTL17, METTL26, METTL5, MFAP3, MFAP4, MFAP5, MFGE8, MGAT1, MGLL, MGST3, MIA3, MICA, MICAL1, MICAL2, MICOS10, MICOS13, MIEN1, MIF4GD, MIGA1, MINDY2, MLF2, MLLT1, MLLT6, MLX, MMRN2, MOB2, MOB3A, MOCS2, MPC1, MPG, MPHOSPH8, MPPED2, MPRIP, MR1, MRGPRF, MRM2, MRM3, MRNIP, MRPL12, MRPL16, MRPL2, MRPL23, MRPL24, MRPL28, MRPL34, MRPL4, MRPL41, MRPL46, MRPL49, MRPL55, MRPL57, MRPL58, MRPS18A, MRPS26, MRPS28, MRPS34, MRPS5, MRPS7, MRPS9, MS4A6A, MSN, MSRB1, MSRB3, MT-ND4L, MTERF1, MTERF2, MTERF3, MTERF4, MTFR1L, MTHFD2, MTLN, MTRES1, MTSS1, MTURN, MUSTN1, MVP, MXRA7, MXRA8, MYBPC1, MYBPC2, MYCT1, MYDGF, MYF5, MYF6, MYH11, MYH2, MYH9, MYL1, MYL11, MYL12A, MYL12B, MYL2, MYL9, MYLK, MYO1C, MYO1D, MYO9B, MYOC, MYOM1, MYOT, MYOZ1, N4BP2L1, NAA10, NAA38, NAAA, NAPA, NAPRT, NAV1, NAXE, NBPF1, NBPF10, NCBP2AS2, NCBP3, NCOR1, NCOR2, NCSTN, NDFIP1, NDRG2, NDRG3, NDUFA12, NDUFA13, NDUFA8, NDUFA9, NDUFAF3, NDUFB10, NDUFB2, NDUFB7, NDUFB9, NDUFC1, NDUFS1, NDUFS7, NDUFS8, NDUFV1, NDUFV2, NEB, NECTIN2, NEGR1, NELFE, NEMP1, NET1, NEURL1B, NEXN, NFASC, NFE2L1, NFIB, NFIC, NHERF2, NIBAN1, NIFK, NIPSNAP2, NKG7, NME1-NME2, NME3, NMNAT2, NMRK2, NOL12, NOL3, NOL7, NOP53, NOSIP, NOTCH3, NOTCH4, NOVA1, NPDC1, NPEPL1, NPNT, NPPC, NPRL3, NPY1R, NQO1, NQO2, NR1D1, NR1D2, NR1H2, NR2F2, NR3C1, NRARP, NRBP1, NRDC, NRGN, NRIP2, NRP1, NSFL1C, NSMCE1, NSMCE3, NSMCE4A, NSRP1, NT5C, NT5C3B, NT5DC1, NT5DC2, NTAN1, NTF3, NTN4, NTRK2, NTRK3, NUBP2, NUCB1, NUDC, NUDT22, NUP58, NUPR1, NUPR2, NXPE3, NXPH3, OAZ1, OAZ2, OGDH, OLFML1, OLFML2A, OPTN, OR51E1, OR51E2, OS9, OSBPL9, OSTF1, OSTM1, OTUB1, P3H1, P3H4, PAAF1, PACSIN2, PAIP2, PALMD, PAM, PARK7, PARL, PARM1, PARP10, PAX7, PAXX, PBXIP1, PCBD1, PCBP4, PCDH1, PCMT1, PCNP, PCNX1, PCNX4, PCOLCE2, PCSK6, PCSK7, PCYOX1, PDAP1, PDCD10, PDCD6, PDCL3, PDE1A, PDE3A, PDE4DIP, PDE5A, PDGFB, PDGFRB, PDGFRL, PDHA1, PDHB, PDIA3, PDK2, PDLIM1, PDLIM3, PDLIM5, PDLIM7, PEBP1, PEF1, PENK, PEPD, PER3, PEX11B, PEX19, PFKL, PFN1, PGAM2, PGF, PGM5, PHAX, PHF11, PHF3, PHF5A, PHKB, PHLDA2, PHLDA3, PHPT1, PHYH, PI16, PI4KB, PICALM, PIGT, PIGY, PIH1D1, PIK3IP1, PIN1, PIN4, PINK1, PIP4K2C, PIP4P2, PIP5K1B, PIP5K1C, PKD1, PKIG, PKM, PLA2G4C, PLAAT3, PLAC9, PLAU, PLBD1, PLCB4, PLCE1, PLEC, PLEKHJ1, PLN, PLOD1, PLP2, PLPBP, PLPP1, PLPP3, PLPP5, PLS3, PLTP, PLVAP, PLXDC1, PLXDC2, PLXND1, PMM1, PMP22, PMVK, PNKD, PNPLA2, PODXL, POLD2, POLDIP2, POLR2C, POLR2E, POLR2F, POLR2I, POLR2J, POLR3GL, POLRMT, PON2, POPDC2, POR, PPCS, PPDPF, PPDPFL, PPID, PPIE, PPL, PPM1F, PPOX, PPP1CA, PPP1R12A, PPP1R12B, PPP1R12C, PPP1R14A, PPP1R14B, PPP1R7, PPP2R1A, PPP2R2B, PPP2R5A, PPP4C, PPP4R3A, PPP4R3B, PPP5C, PPT1, PRDX5, PRELID1, PRELID3B, PRELP, PRKAG1, PRKAG2, PRKAR1A, PRKCH, PRKRA, PRMT2, PRMT9, PRPF31, PRPF6, PRPF8, PRPH, PRPSAP1, PRR13, PRUNE1, PSAP, PSMA6, PSMB1, PSMB3, PSMB6, PSMB8, PSMB9, PSMC1, PSMC3, PSMC5, PSMD13, PSMD2, PSMD4, PSMD8, PSME1, PSMF1, PTGDS, PTGFR, PTGIR, PTK2, PTMS, PTP4A3, PTPA, PTPMT1, PTPN18, PTPRA, PTPRB, PTPRCAP, PTPRM, PTPRS, PUF60, PUM3, PXYLP1, PYCR2, PYGB, PYGM, PYM1, QTRT1, QTRT2, R3HCC1, RAB11B, RAB1B, RAB29, RAB5C, RAB6A, RAB6B, RABAC1, RAC1, RACK1, RAD23A, RALY, RAMP1, RAMP3, RAP1A, RAPGEF1, RAPGEF3, RAPSN, RASGRP2, RASL12, RASSF1, RASSF4, RBBP7, RBCK1, RBM42, RBPMS, RBPMS2, RBSN, RCAN2, RCSD1, RECQL, REEP2, REEP5, REM1, RER1, RERG, RERGL, RET, REX1BD, REXO2, RGL2, RGMA, RGS5, RHBDD2, RHOA, RHOC, RHOH, RHOJ, RHOT2, RIDA, RIPOR1, RITA1, RMP64, RNASE1, RNF13, RNF130, RNF14, RNF185, RNF220, RNF25, RNH1, ROBO4, ROCK1, RPA1, RPL13, RPL17, RPL3, RPL6, RPL8, RPS11, RPS19BP1, RPS6KB2, RRAD, RRAGA, RRAS, RRBP1, RSRP1, RSU1, RTF2, RTL8A, RTL8B, RTL8C, RTN2, RXRG, S1PR1, SAMSN1, SAP30BP, SARAF, SBDS, SBSPON, SCAMP2, SCAMP3, SCAND1, SCARA3, SCARA5, SCN3A, SCN4B, SCNM1, SCOC, SCPEP1, SCRN2, SDC2, SDF4, SDHA, SDHAF1, SDHAF3, SDHAF4, SDR39U1, SEC11C, SEC31B, SEC62, SELENBP1, SELENOM, SELENOS, SELENOW, SEPTIN4, SEPTIN7, SEPTIN8, SERINC3, SERPINB6, SERPING1, SERPINI1, SF3B2, SF3B4, SF3B6, SFRP4, SFXN3, SGCA, SGCB, SGCE, SGF29, SH2B1, SH2D3C, SH3BGRL, SH3BGRL3, SH3GLB2, SHARPIN, SHFL, SHISA4, SHISA5, SHKBP1, SIGMAR1, SIK1, SIRT2, SIVA1, SKAP2, SKP1, SLC14A1, SLC1A7, SLC20A2, SLC22A3, SLC25A11, SLC25A20, SLC25A4, SLC25A6, SLC27A5, SLC29A1, SLC35A1, SLC38A11, SLC39A1, SLC39A13, SLC39A3, SLC43A3, SLC44A2, SLC47A1, SLC48A1, SLC66A3, SLC67A1, SLC6A9, SLC71A1, SLC71A2, SLC75A1, SLC8A1, SLC8B1, SLCO3A1, SLF2, SLIT3, SLMAP, SLN, SMARCC2, SMDT1, SMIM10, SMIM11, SMIM12, SMIM29, SMIM7, SMOC2, SMTN, SNAP29, SNAPC2, SNAPIN, SNCG, SNRK, SNRNP35, SNRPN, SNTB1, SNU13, SNX17, SNX3, SOD3, SORBS1, SORBS2, SORBS3, SORL1, SORT1, SOX13, SOX18, SP110, SP140L, SPACA9, SPECC1, SPEG, SPIN2B, SPOCK2, SPON2, SPOP, SPOUT1, SPRED2, SPRYD3, SPRYD7, SPSB3, SPTBN1, SQSTM1, SRCAP, SRL, SRP14, SRPRA, SRRM2, SRSF5, SSC5D, SSNA1, ST6GALNAC6, STAB1, STAC3, STAT6, STIM1, STK25, STK38L, STOM, STUB1, STX4, STX8, SUCLA2, SUMF2, SUN1, SUN2, SURF1, SURF2, SUSD2, SUSD5, SUSD6, SVBP, SWAP70, SYF2, SYNE2, SYNE3, SYNGR2, SYNM, SYNPO, SYPL1, SYT11, SYTL2, SYVN1, TACC2, TAF6, TAF9, TAF9B, TAGLN, TAGLN2, TAPBP, TAPBPL, TAX1BP1, TBC1D1, TBC1D17, TBCD, TBX2, TCAF1, TCAP, TCEA1, TCEA3, TCEAL3, TCEAL9, TCF15, TCF4, TCIRG1, TCOF1, TCTA, TECR, TEF, TEK, TESC, TEX261, TGFB1I1, TGOLN2, THAP12, THAP7, THBS3, THBS4, THNSL2, THYN1, TIE1, TIMM17B, TIMP3, TIMP4, TINAGL1, TINF2, TIPE3, TLN1, TM2D3, TM9SF2, TMBIM1, TMC6, TMED2, TMEM109, TMEM120A, TMEM127, TMEM129, TMEM134, TMEM140, TMEM160, TMEM175, TMEM179B, TMEM204, TMEM219, TMEM222, TMEM230, TMEM259, TMEM263, TMEM267, TMEM35A, TMEM35B, TMEM38B, TMEM43, TMEM47, TMEM50A, TMEM50B, TMEM51, TMEM59, TMEM80, TMEM88, TMUB2, TNFRSF14, TNFSF10, TNFSF12, TNNC1, TNNC2, TNNI1, TNNI2, TNNT1, TNNT3, TNS2, TNXB, TOMM70, TP53I11, TP53I13, TPCN1, TPD52L2, TPM2, TPP1, TPPP3, TPRG1, TPRG1L, TPSAB1, TPSB2, TRADD, TRAP1, TRAPPC10, TRAPPC3, TRAPPC4, TRDN, TREX1, TRIM47, TRIP10, TRIP6, TRPV2, TSC22D1, TSC22D3, TSN, TSNAX, TSPAN2, TSPAN31, TSPAN4, TSPO, TSR2, TSSC4, TTC1, TUBA1A, TUBA4A, TUBG2, TUFM, TUSC2, TWF2, TXNDC9, TXNIP, TYMP, U2AF1, UBA2, UBA7, UBAC1, UBC, UBE2D4, UBE2I, UBE2J2, UBE2L6, UBE2V2, UBL4A, UBL7, UBXN1, UCP2, UFD1, UGP2, UMAD1, UNC45A, UNC50, UPK3BL1, UQCC3, UQCRC1, UQCRC2, UQCRFS1, USP11, USP2, UTP11, UTP4, UTRN, VAMP2, VAMP3, VAMP5, VAT1, VCL, VCP, VDAC2, VDAC3, VEGFD, VIT, VKORC1, VMA22, VPS13D, VPS28, VPS29, VPS35L, VPS45, VPS4A, VPS50, VPS72, VSIR, VTI1B, VWF, WAPL, WARS1, WASF2, WBP2, WDR1, WDR13, WDR46, WFDC1, WFS1, WTIP, WWP2, XG, XIRP2, XPA, XPC, XRCC6, YPEL3, YWHAB, YWHAQ, ZBTB16, ZBTB47, ZC3H13, ZFTRAF1, ZFYVE21, ZNF302, ZNF428, ZNF511, ZNF577, ZNG1A, ZPR1, ZYX
